Paper: PMC3172305
Gene lists read by software from the paper's tables and supplementary files (Rummagene). Names were converted to human gene symbols, whatever the organism studied; row order is not kept.

Column: pone.0024887.s003.xls-Supplemental3_gene_expression_c-Table_S3_VEGF-A_induced_gene_expression_correlation_with_time; pone.0024887.s002.xls-Supplemental2_Angiome_protein_a-Table_S2_Angiome_protein_annotation_pvalues
Caption: protein, the temporal correlation of the gene expression profile was given as Supporting Information (**Table S3**)  VEGF-induced gene expression correlation measurements. For each protein, we list the temporal correlation of the gene expression profile during VEGF-induced angiogenesis. A positive (negative) correlation value indicated a trend towards increasing (decreasing) gene expression after VEGF treatment. Results were shown for the three VEGF-A induced gene expression datasets.(XLS)  Click here for additional data file
Genes (293): ANG FOXG1 FABP5 ATP5IF1 PPFIBP1 FASLG THBS4 ATP5F1B IL18RAP ANXA3 LTBP1 USH2A HOXA5 TGFBR1 SPINK5 PF4 RNH1 GPC1 ENG EDIL3 NKX2-3 SAA1 EMG1 SUMO1 BMP2 CDX4 THBD SDC2 C1GALT1 FBLN2 MLNR IFI16 LRRC18 PTPRM IL18BP IL18 ROBO2 LAMA1 AMOT CCL24 AMHR2 NPR3 SLC12A6 ANGPT4 CREBBP GRIN1 BCAM BTG1 PTHLH TEK HIF3A STAB2 COL1A1 ANTXR2 EFNB3 IL17F ANXA2 VEGFA FN1 HSPG2 GHSR OSM F10 FLT1 CPM GHRHR PZP F7 NF1 CHRNA7 OTOF TNFSF12 ADIPOQ EP300 CTNNB1 CEACAM3 SPHKAP SUMO3 BLVRB ID1 COL18A1 ATP6AP1 SRF TNXB CDH17 SOX18 APP PML VHLL BLOC1S6 ROBO1 ALG13 HIF1A POFUT1 HOPX EPAS1 TCF4 AGGF1 BTBD10 TGFB3 ACVRL1 ATPAF2 TGFBRAP1 PDGFRB TNFRSF6B CD36 LRP1B RWDD4 TGM2 AQP1 PACSIN2 HR STAB1 ROBO3 FGF2 MEF2C F2 TP73 NCOA5 SEMA3E MYF5 EN2 GHRL TNFRSF25 MYOC KRT1 LEO1 MEIS1 CRIPTO AGPAT5 FGF5 SSX4 PGF NRP1 KLK3 HOXC9 TNFSF8 PTPRK CYBA NOXA1 APOH KDR CDH16 STK39 HTATIP2 DEFA5 ITGAV ERAP1 ERAP2 PCSK5 VEGFB EPHB4 GREM2 WNT5A CHRDL1 AAMP MET TGFB1 IGFBP1 ADAM23 OVGP1 CCR3 CASK DNAJC7 TP63 CXCL9 COL4A3 HDAC5 CEACAM6 CDH13 CDH24 S100A7 LAMA5 TPH1 NPPB FSCN2 DYNC1LI2 FANCB NPR1 F12 BMP8B HOXB13 SERPINF1 ROR2 ACE2 ORM1 IGFBP7 ADCY6 IL36R VTN MAGI1 CDK2AP2 EGR3 FOXO4 SERPINE2 HOXA7 THY1 LPA ANGPT1 GALNT8 CCL26 TWIST1 EGF CXCL8 HHEX HDAC9 CALB2 ITGB3 THBS1 JAG1 TPH2 HOXA3 TNFAIP6 REG3A BMP3 CEACAM8 WARS1 BMP6 LRP8 TGFBR2 VASN TMPRSS6 WDR83 CEACAM1 JUN DCN ANGPTL3 ERBB2 SLIT1 TFPI PLG EFEMP2 RNASE1 NAA11 MNX1 ROBO4 NUCLEOLIN GATA2 CCL4 NISCH SFRP2 ECM1 HMOX1 MYH9 TNFRSF12A CCN2 SLC12A1 ANGPT2 SIRPG FAAP100 MYOD1 P2RY2 BMPER RELL2 PRSS1 CCL5 SDC3 FGFRL1 CHID1 PTPRS FOS UCHL1 BMP4 EGFR GHRH SLIT2 IL6R SPHK1 MYBPC3 PLXDC1 PROC ITGA5 SCARB2 COL4A2 TGFB2 CYFIP1 MYOG POR SERPINE1 NOX1 SCG2 SDC1 OXSR1 HOXB3 NFKB1 F3 MYF6 SOX10 IL6 ENAH IL18R1 PTPRA MIF
